Paper: PMC12515567
Gene lists read by software from the paper's tables and supplementary files (Rummagene). Names were converted to human gene symbols, whatever the organism studied; row order is not kept.

Column: CJIDMM2025-8258892.nxml-Table_3-Gene_name
Genes (18): CHRM3 PDE3A CHRM1 SLC6A4 SLC6A2 PIM1 CCNA2 MAPK14 SCN5A MAOB CDK2 GSK3B GABRA1 PRSS1 SLC6A3 ESR2 DPP4 ADRB2
